Paper: PMC4523019
Gene lists read by software from the paper's tables and supplementary files (Rummagene). Names were converted to human gene symbols, whatever the organism studied; row order is not kept.

Column: 12885_2015_Article_1358.nxml--A_Beneficial_responses
Caption: to metronomic CPA early, i.e., 6 days after the 2nd CPA cycle in the U2**5**  Upstream regulators of metronomic CPA-responsive mouse genesA. Activated upstream regulators (mouse gene targets)IFNARIRF3IFNGIL12 (complex)STAT1IRF7IFN alpha/betaNFATC2IFNB1TLR4DOCK8SASH1TICAM1ITKSAMSN1mir-223DDX58IL6SPI1IKBKBNOS2MYD88TLR3BNIP3LTLR9NLRP3IRF5PPARGIL18FADDCD44CDKN2AB. Inhibited upstream regulators (mouse gene targets)CSF2/GM-CSFTRIM24PTGER2DNASE2ACKR2SOCS1mir-21TGFB1MYC
Genes (15): CEACAM1, LUM, CXCR4, ZBP1, SSTR2, DMBT1, IFNB1, RIGI, LGR5, XAF1, IDO1, IFIT3, EREG, ACP5, MMP13

Column: 12885_2015_Article_1358.nxml--Upstream_regulator
Genes (36): ITK, SASH1, PTGER2, TLR3, TLR4, CD44, TLR9, DNASE2, IRF3, SOCS1, IL18, FADD, IFNAR1, NOS2, MYC, IFNB1, SAMSN1, TICAM1, SPI1, ACKR2, STAT1, NFATC2, CDKN2A, IRF5, IRF7, IFNG, PPARG, TGFB1, NLRP3, BNIP3L, IKBKB, IL6, DOCK8, RIGI, TRIM24, MYD88
